Paper: PMC10722132
Source: Rummagene, which extracts columns of genes from supplementary tables. Genes are given as human symbols even where the study used another organism, and not in the table's order.

Column: can-23-1127_supplementary_data_suppsf1-15.docx-0-HCC44_cells; can-23-1127_supplementary_data_suppsf1-15.docx-0-NCI-H23_cells
Caption: Supplementary methods, tables and figures  Click here for additional data file
Genes (70): DLD GTPBP6 COX10 FDX1 NME6 MRPS18B DARS2 POLG2 ATP5F1A NDUFA1 MRPS2 MTPAP COX20 DMAC2 DMAC1 COQ4 COA7 POLG NDUFA8 NDUFS1 FASTKD5 SLC25A26 NAA30 HSD17B10 SRGAP2B MTERF4 NDUFS5 NDUFB6 PDE12 PPP6C GTPBP3 VARS2 GADD45GIP1 GLRX5 NDUFAF1 TFB2M GFM1 GATC SRGAP2 BCS1L NDUFC2-KCTD14 MARS2 NDUFB11 SLC25A3 RTN4IP1 PET117 SCO2 POLRMT ECSIT TFB1M NDUFA2 DHPS NDUFB7 COQ6 EARS2 UQCRC1 ACAD9 SCO1 NDUFA11 MRPL17 NDUFA3 SRGAP2C MTG1 CARS2 MRPS11 NDUFC2 PDSS2 PDHB COA3 AASDHPPT

Column: can-23-1127_supplementary_data_suppsf1-15.docx-1-NCI-H1792_cells
Caption: Supplementary methods, tables and figures  Click here for additional data file
Genes (24): UBIAD1 GRSF1 NDUFB5 MRPL12 RNF7 IBA57 NDUFAF5 FH SARS2 MRPL4 MTERF3 PARS2 ERAL1 NDUFS8 NARS2 MRPS6 UQCRC2 NDUFV2 MRPS25 MRPL57 HARS2 MRPL23 RPUSD4 SSBP1
